Source: Rummagene, which extracts columns of genes from supplementary tables. Genes are given as human symbols even where the study used another organism, and not in the table's order.

Genes (11): PTGS2, CCL20, VEGFA, MMP2, ANXA1, IL6, IDO1, CCL2, CXCL2, IL10, CXCL10
Column: ad-15-1-169.nxml-Table_1-Molecules

Paper: PMC10796095
